Source: Rummagene, which extracts columns of genes from supplementary tables. Genes are given as human symbols even where the study used another organism, and not in the table's order.

Genes (93): AASS, ABCA1, ABCC3, ACACA, AKR1D1, ALDH18A1, ALOX12, ALOX12B, AQP9, ASS1, ATP6V1D, ATP6V1F, BBOX1, CBS, CHDH, COMT, COX4I1, COX5A, COX6C, COX7A2, CYBRD1, CYP24A1, CYP2C19, CYP46A1, CYP7B1, DBT, DCXR, DDC, DDO, DEGS1, DHODH, DPYD, ELOVL4, GCLC, GMDS, GPAM, HAL, HIBADH, INPP1, KYNU, LIPC, LSS, MGAM, MSMO1, MTAP, NADK, NSDHL, PAH, PCCA, PCCB, PEMT, PHGDH, PHYH, PIGA, PIGN, PIGQ, PLA2G7, PLCB1, PPA2, PPCDC, PPCS, SC5D, SCD, SCP2, SGMS1, SGPL1, SI, SLC13A1, SLC13A3, SLC16A1, SLC16A10, SLC25A10, SLC25A21, SLC25A26, SLC26A6, SLC29A3, SLC35B4, SLC35D1, SLC36A1, SLC5A6, SLC6A6, SMPD3, SOAT1, STS, TBXAS1, TK2, TMLHE, TPO, TXNRD1, TYR, UQCRC2, UROC1, UXS1
Column: 1745-6150-7-41-S1.xls-1_Metabolites-gene_HUGO
Caption: Altogether, the TEs reported by Baillie et al. [**1**]  Additional file 1Table S1, Table S2  Click here for file

Paper: PMC3534579
